Paper: PMC8081383
Gene lists read by software from the paper's tables and supplementary files (Rummagene). Names were converted to human gene symbols, whatever the organism studied; row order is not kept.

Column: nihms-1685160.nxml--Gene_name
Caption: patients who did and did not develop metastasis. The iPAM program[18] selected 36 genes [**Table 3**]  Function and pathway annotation of 36 genes in the iPAM classifierANO7ANTXR1ASPNATP5EP2AZGP1C7CCDC6CD24CDC42EP5CYBADDIT4DPTFAM13C1FBXL8GLO1GLYATL1GMNNGNPTABITGBL1KIF21AKRT15LBHLRRN1LTFMTDHMYBPC1NCAPD3NR4A1PCA3RNF39SFRP4SLC22A3SLC37A3STRBPTOP2AUGDH
Genes (34): AZGP1 SFRP4 TOP2A NR4A1 SLC37A3 CCDC6 RNF39 GLO1 LBH GMNN DDIT4 LRRN1 FBXL8 ANO7 CYBA NCAPD3 SLC22A3 KRT15 ANTXR1 FAM13C MYBPC1 UGDH KIF21A ASPN C7 CD24 STRBP GNPTAB CDC42EP5 GLYATL1 ITGBL1 LTF DPT MTDH
